Paper: PMC3128718
Source: Rummagene, which extracts columns of genes from supplementary tables. Genes are given as human symbols even where the study used another organism, and not in the table's order.

Column: v1.xml-Table_1-Up-regulated_PP_vs_NN
Genes (13): AKR1B10 CXCL8 GPR15LG KRT16 KYNU LCE3D PI3 S100A12 S100A7 S100A7A S100A9 SERPINB3 SERPINB4
